Source: Rummagene, which extracts columns of genes from supplementary tables. Genes are given as human symbols even where the study used another organism, and not in the table's order.

Genes (177): CYP4F11, PON3, ACSBG1, GPX2, CBR4, ACOT11, HADHB, SCD5, SLC27A3, CYP4F2, SLC27A2, OLAH, DPEP2, SLC25A1, MCEE, ACLY, ECI2, ECHS1, CYP4F8, ACSM3, ACSL5, CYP4F3, ACOT13, ACADS, CYP4A11, PCTP, SLC22A5, ALDH3A2, LTC4S, PPT1, HAO2, ACOT2, ALOX5, ACOT9, CYP4B1, ACAD11, ELOVL6, CYP2C8, ACACB, PTGES2, ACACA, PRXL2B, EHHADH, DPEP3, ACOX1, CPT1A, ACOT4, CPT2, CYP4A22, DPEP1, ACBD4, ACADVL, MORC2, ALOX12B, SLC25A20, ELOVL4, ALOX15B, ACSL1, CRAT, HADH, ACOT7, PRKAB2, NUDT7, AWAT1, CYP4F22, LTA4H, ACSF2, GGT5, ELOVL5, ALOX5AP, PCCA, HSD17B3, ALOX15, ACOT12, MECR, ABCD1, AMACR, ACOT6, PTGDS, ACSF3, HACD2, SCD, HPGDS, ELOVL1, ACBD7, MAPKAPK2, FADS1, ACADL, PTGIS, HACD3, MID1IP1, CYP2J2, ACOT1, HACD4, HACL1, FASN, ACAA1, ACSL6, PECR, TECR, PON2, HTD2, PTGR1, CYP8B1, FADS2, PPARD, ACOT8, CYP2C9, HSD17B4, CROT, CYP1A2, SLC25A17, CYP2U1, ELOVL3, FAAH2, ACSL4, THEM4, ACSL3, PLA2G4A, HACD1, HSD17B12, FAAH, HSD17B8, PRKAG2, MCAT, GGT1, PTGS1, ACOXL, HADHA, MMUT, ACOX3, PCCB, CYP1B1, PRKAA2, TECRL, ALOXE3, THRSP, CYP1A1, ACSBG2, DBI, THEM5, ABCC1, DECR2, ELOVL2, MMAA, ECI1, PTGES3, MLYCD, ACOX2, HPGD, PTGES, ALOX12, TBXAS1, GPX1, PTGS2, ACBD5, ACAA2, PTGR2, GPX4, DECR1, ELOVL7, ACAD10, ACADM, EPHX2, NDUFAB1, CYP2C19, PPT2, CBR1, PHYH, PON1, AKR1C3, SCP2, CPT1B, ACSM6, RXRA, NUDT19, ACBD6
Column: IRNF_A_2427158_SM2589.xlsx-FAM-Fatty_acid_related_gene_list

Genes (41): ADH1C, ALDH9A1, ECHS1, ECI1, CPT1B, ALDH1B1, ALDH7A1, ADH6, ACADVL, ALDH3A2, ACAT2, ADH1A, ACSL1, ACSL4, ACADS, CPT2, ACADL, HADH, ADH7, ACADSB, ALDH2, ACAT1, EHHADH, CPT1C, ACSL6, ACSL3, GCDH, ADH1B, HADHA, ACOX3, HADHB, CYP4A11, ACAA1, ACOX1, ADH4, CYP4A22, CPT1A, ACSL5, ADH5, ECI2, ACADM
Column: IRNF_A_2427158_SM2589.xlsx-FAM-Unnamed_1

Genes (5): GAPDH, ACADM, SLC22A5, DPEP1, CYP4A11
Column: IRNF_A_2427158_SM2588.docx-0-Gene

Genes (5): ACAT1, ACADM, SLC22A5, DPEP1, CYP4A11
Column: IRNF_A_2427158_SM2586.xlsx-Sheet1-Unnamed_1

Paper: PMC11565677
